Paper: PMC5274717 (part 2 of 3)
Source: Rummagene, which extracts columns of genes from supplementary tables. Genes are given as human symbols even where the study used another organism, and not in the table's order.

Column: NIHMS843601-supplement-Table_S3.xlsx-cluster_1-Gene_names
Caption: As expected, most differentially expressed proteins decreased during erythroid differentiation (see Figure S4 and **Table S3**)
Genes (1397): AACS, AAMP, AAR2, ABCC4, ABCD3, ABCF1, ABCF2, ABHD14B, ABI1, ACACA, ACAD9, ACADM, ACAP1, ACAP2, ACAT2, ACBD3, ACLY, ACO1, ACOT9, ACTG1, ACTN1, ACTR10, ACTR2, ACTR3, ADAM10, ADD3, ADI1, ADNP, ADSL, ADSS2, AGL, AHNAK, AHSA1, AIFM1, AK3, AKAP8, AKR1A1, AKR1B1, ALDH16A1, ALDH2, ALDH9A1, ALDOA, AMPD2, ANKRD28, ANP32A, ANXA1, ANXA11, ANXA5, ANXA7, AP1B1, AP1G1, AP1G2, AP1S1, AP2A2, AP2B1, APEX1, API5, APOBEC3C, APOBR, AQR, ARAP1, ARCN1, ARF5, ARFGEF1, ARFIP1, ARFIP2, ARGLU1, ARHGAP1, ARHGAP17, ARHGAP4, ARHGAP45, ARHGDIA, ARHGDIB, ARHGEF1, ARHGEF2, ARHGEF6, ARIH1, ARL6IP4, ARMC6, ARPC1B, ARPC2, ARPC3, ARPC5, ARPC5L, ARPP19, ARRB1, ARV1, ASL, ASMTL, ATAD3A, ATG3, ATG4C, ATM, ATP13A1, ATP1A1, ATP1B3, ATP2A2, ATP2A3, ATP2C1, ATP5F1A, ATP5F1C, ATP5F1D, ATP5ME, ATP5MG, ATP5PB, ATP5PD, ATP5PO, ATP6V0A2, ATP6V1B2, ATP6V1E1, ATXN7L3B, AUP1, AVL9, B2M, BABAM2, BAG1, BAG5, BASP1, BAX, BAZ1A, BCAP31, BCAS2, BCAT1, BCKDHA, BCL10, BCL2L13, BCLAF1, BCS1L, BICD2, BIN2, BLMH, BMS1, BRD3, BRD4, BRK1, BTK, BUB3, BZW1, BZW2, CAB39, CACYBP, CALR, CALU, CAMKMT, CAND1, CANX, CAP1, CAPG, CAPN1, CAPNS1, CAPRIN1, CARD9, CARS2, CASP3, CAVIN1, CAVIN2, CBFA2T3, CBR1, CBX3, CCAR2, CCDC124, CCDC47, CCDC6, CCDC88A, CCDC9, CCT3, CCT4, CCT5, CCT6A, CCT7, CCT8, CD44, CD47, CD74, CDC123, CDC16, CDC23, CDC37, CDC42, CDC50A, CDC5L, CDC73, CDK17, CDK6, CDK9, CELF2, CEP85, CERT1, CETN2, CFL1, CHCHD3, CHD1, CHERP, CHMP4A, CHMP4B, CHORDC1, CIRBP, CISD1, CISD2, CLASP1, CLASP2, CLIC1, CLPB, CLPTM1, CLTA, CMBL, CMPK1, CMTM6, CMTR1, CNBP, CNDP2, CNN2, CNOT1, CNPY3, COA3, COA7, COG4, COMMD10, COPA, COPG1, COPG2, COPS4, COPS5, COPS7B, COPZ1, COQ9, CORO1A, CORO7, COTL1, COX4I1, COX5A, COX5B, COXFA4, CPNE1, CPNE3, CPPED1, CPSF1, CPSF6, CPT1A, CPT2, CRBN, CSDE1, CSTF2, CTDP1, CTNNBL1, CTR9, CTSB, CTSS, CUL1, CUL2, CUL3, CUL4A, CWF19L1, CXXC1, CYB5B, CYB5R3, CYP51A1, CYRIB, DAD1, DARS1, DBNL, DBR1, DCP1B, DCTPP1, DDA1, DDAH2, DDB1, DDOST, DDX1, DDX20, DDX23, DDX39B, DDX3X, DDX41, DDX46, DDX52, DEF6, DENND4C, DENR, DHCR7, DHX15, DHX16, DHX29, DHX30, DHX33, DHX36, DHX38, DHX57, DHX9, DIAPH1, DIDO1, DIMT1, DIP2B, DIS3, DKC1, DNAJA1, DNAJA2, DNAJB1, DNAJB12, DNAJC2, DNAJC21, DNAJC7, DNAJC8, DNM1L, DNTTIP2, DOCK11, DOCK2, DOCK8, DPF2, DPP3, DPP9, DPYSL2, DRG1, DSTN, DTD1, DTNBP1, DTYMK, DUS2, DUSP23, DUSP3, DUT, DYNC1I2, DYNLL1, DYNLL2, ECE1, EDC4, EDF1, EEF1B2, EEF1D, EEF1G, EEF2, EEFSEC, EFHD2, EGR1, EIF2A, EIF2B2, EIF2B4, EIF2S1, EIF2S2, EIF3B, EIF3E, EIF3G, EIF3I, EIF3J, EIF3L, EIF4A3, EIF4B, EIF4G1, EIF4H, EIF5, EIF5B, EIF6, ELAC2, ELAVL1, ELF2, ELL, ELMO1, ELOC, ELP2, EMC1, EMC8, EMD, ENO1, ENSA, EPB41L2, EPRS1, ERC1, ERCC6L, ERGIC1, ERH, ERMP1, ERO1A, ERP29, ERP44, ESD, ESPL1, ESYT1, ETHE1, ETNK1, EXOC1, EXOC4, EXOSC10, EXOSC4, EXOSC6, EXOSC8, EZR, F11R, F13A1, FABP5, FADS2, FAF2, FAH, FAM114A2, FAM76B, FANCD2, FANCI, FAR1, FASN, FASTKD2, FASTKD4, FBL, FBLL1, FDFT1, FDPS, FDXR, FERMT3, FGD3, FH, FHOD1, FKBP1A, FKBP3, FLII, FLNA, FLNB, FLOT2, FMNL1, FMR1, FNBP4, FNTA, FOCAD, FSCN1, FUBP1, FXR1, FYB1, G3BP1, G3BP2, G6PD, GABPA, GAK, GALE, GALK1, GALNT10, GALNT7, GAPDH, GART, GATB, GATC, GBE1, GCC2, GCSAML, GDAP1, GDI2, GFM1, GGCT, GHDC, GIT2, GLG1, GLMN, GLOD4, GLRX3, GLS, GLUL, GLYR1, GMFB, GMFG, GMPR, GNAI2, GNAI3, GNB1, GOLGA5, GOPC, GPATCH8, GPD1L, GPD2, GPX1, GRAMD4, GRAP2, GRB2, GRHPR, GRIPAP1, GRWD1, GSN, GSTM3, GSTO1, GSTP1, GTF2H3, GTF3C4, HACD3, HACL2, HADH, HCCS, HCLS1, HDAC7, HEATR5B, HECTD3, HGH1, HGS, HIBCH, HINT1, HINT3, HK1, HK2, HM13, HMGA1, HMGB3, HMGCL, HMGCS1, HMGN1, HMGN5, HMOX2, HNRNPA0, HNRNPA2B1, HNRNPA3, HNRNPC, HNRNPDL, HNRNPK, HNRNPL, HNRNPM, HNRNPU, HP1BP3, HPGD, HPRT1, HPS6, HSD17B11, HSP90AA1, HSP90AB1, HSPA14, HSPA4, HSPA5, HSPA8, HSPD1, HSPE1, HSPH1, HUWE1, HYOU1, HYPK, IARS2, ICA1, ICAM2, IDE, IDH1, IDH3B, IDI1, IFI16, IKBIP, IKBKB, ILF3, IMPA1, IMPA2, IMPDH1, INPP5D, INTS1, INTS13, IPO7, IPO8, IQGAP2, ISOC1, IST1, ITGB2, ITGB3, ITPA, ITPR2, JAGN1, KARS1, KAT2B, KBTBD4, KCNAB2, KDM3B, KEAP1, KHDRBS1, KHSRP, KIF13B, KIF2A, KIF5B, KLC1, KNOP1, KPNA4, KPNB1, KRI1, KYAT3, LAMP1, LAMTOR1, LAPTM5, LARP4, LARP4B, LCP1, LCP2, LDHA, LDHB, LDLR, LEMD2, LEO1, LEPROTL1, LETM1, LGALS1, LGALSL, LIG3, LIMD1, LIMD2, LMAN1, LMAN2, LMF2, LMNA, LMNB2, LONP1, LPCAT2, LRCH3, LRCH4, LRR1, LRRC41, LRRC59, LRRFIP1, LRRFIP2, LRWD1, LSG1, LSM6, LSM8, LSS, LTA4H, LUC7L, LUC7L3, LUZP1, LYN, LYPLA1, LZIC, M6PR, MACF1, MACROH2A2, MAD1L1, MAGED2, MAP1S, MAP2K1, MAP4, MAPK1, MAPK14, MAPKAPK3, MAPRE1, MARCKSL1, MARK2, MATR3, MAX, MBD1, MBOAT7, MCCC1, MCM3, MCM5, MCM6, MCM7, MCU, MDH1, MDH2, MED1, MED16, MEMO1, MEN1, MEPCE, MESD, METTL15, METTL16, MFN2, MGST2, MICU1, MIEN1, MIER1, MLST8, MMAB, MMRN1, MOV10, MPI, MPST, MRI1, MRM1, MRM3, MRPL18, MRPL21, MRPL34, MRPL44, MRPL46, MRPL47, MRPL58, MRPL9, MRPS18B, MRPS2, MRPS22, MRPS26, MRPS27, MRPS30, MRPS35, MRPS7, MSH2, MSH3, MSN, MSTO1, MT-CO2, MTA1, MTA2, MTDH, MTHFD2, MTIF2, MTO1, MTPN, MTREX, MTX1, MVD, MYCBP, MYCBP2, MYDGF, MYG1, MYH10, MYH9, MYO1G, NAA10, NAA15, NAA25, NAA50, NADSYN1, NAGA, NASP, NBAS, NBN, NCAPH, NCBP1, NCBP2, NCBP3, NCF4, NCK1, NCKAP1L, NCLN, NCOA5, NDC1, NDE1, NDUFA12, NDUFA5, NDUFA8, NDUFAF1, NDUFAF4, NDUFAF7, NDUFB10, NDUFB7, NDUFS6, NDUFV2, NEDD4, NELFA, NELFE, NEMF, NFATC1, NFKB2, NHERF1, NIBAN1, NIBAN2, NIT2, NLE1, NLN, NMD3, NME6, NNT, NOA1, NOB1, NOC2L, NOL10, NOL11, NONO, NOP9, NPEPPS, NPLOC4, NPM1, NSF, NT5C2, NUBP1, NUCKS1, NUCLEOLIN, NUDC, NUDCD1, NUDCD2, NUDT2, NUDT5, NUMA1, NUP133, NUP153, NUP160, NUP188, NUP214, NUP58, NUP85, NUP93, NUP98, NUTF2, NXF1, OGDH, OGFR, OGT, OLA1, OPA1, ORC2, OSBPL9, OSGEP, OTUB1, OXCT1, P3H1, P4HB, PA2G4, PABPC4, PACS1, PACSIN2, PAF1, PAFAH1B1, PAFAH1B3, PAICS, PALM2AKAP2, PAPSS1, PARP1, PARVG, PBDC1, PBRM1, PCM1, PCMT1, PCNP, PCYT1A, PCYT1B, PCYT2, PDCD10, PDCD4, PDCD6IP, PDHA1, PDHX, PDIA3, PDIA4, PDIA5, PDIA6, PDLIM1, PDLIM5, PDS5A, PDS5B, PDXDC1, PEA15, PEBP1, PECAM1, PEF1, PELO, PEPD, PEX11G, PFAS, PFDN1, PFDN2, PFDN5, PFKFB2, PFKL, PFKP, PFN1, PGAM1, PGK1, PGM1, PGM2, PGP, PGRMC1, PHB1, PHB2, PHF5A, PHGDH, PIH1D1, PIK3AP1, PINX1, PIP4K2A, PIR, PITPNB, PITRM1, PJA2, PKM, PLA2G4A, PLAA, PLCB2, PLCG2, PLD3, PLEC, PLEK, PLOD3, PLPBP, PMM2, PMVK, PNMT, POGLUT2, POLA1, POLD3, POLDIP2, POLR1C, POLR1E, POLR2B, POLR2E, POLR2H, POLR3B, PPCS, PPIA, PPIB, PPIF, PPIH, PPIL2, PPM1A, PPM1G, PPP1CA, PPP1CC, PPP1R9B, PPP2R1A, PPP2R5C, PPP3CA, PPP4R1, PPP4R2, PPP6R1, PRDX1, PRDX4, PRDX6, PREP, PRKAR1A, PRKAR2A, PRKCB, PRKCQ, PRKCSH, PRKDC, PRMT5, PRP4K, PRPF19, PRPF3, PRPF31, PRPF4, PRPF40A, PRPF8, PRPS1, PRPSAP1, PRPSAP2, PRRC2C, PRXL2A, PSMA1, PSMA2, PSMA3, PSMA7, PSMB7, PSMB8, PSMC1, PSMC5, PSMC6, PSMD1, PSMD10, PSMD11, PSMD12, PSMD2, PSMD3, PSMD7, PSMD8, PSMG1, PSPC1, PSTPIP2, PTBP1, PTBP3, PTER, PTGS1, PTMA, PTPN1, PTPN23, PTPN6, PTPRA, PTPRC, PUS1, PXK, PYCARD, PYCR1, PYGL, QDPR, QTRT1, RAB10, RAB13, RAB14, RAB22A, RAB3GAP1, RAB3GAP2, RAB7A, RAB8A, RAB8B, RABGGTA, RABGGTB, RABL6, RAC2, RAD23B, RAD50, RAN, RANBP1, RANBP2, RANGAP1, RAP1B, RAP1GDS1, RAP2B, RARS1, RASA1, RBBP4, RBBP5, RBIS, RBM12, RBM14, RBM15, RBM19, RBM22, RBM25, RBM26, RBM27, RBM39, RBM6, RBM8A, RCC1, RCC2, RCN1, RDH11, RDH13, REEP5, RELA, REPS1, RFT1, RFTN1, RHOA, RHOG, RIDA, RIN3, RIOK1, RIOK2, RIPK1, RNF126, RNF130, RNF20, RNMT, RNPEP, RNPS1, ROCK1, RP2, RPAP3, RPL10, RPL11, RPL12, RPL14, RPL23, RPL23A, RPL32, RPL35, RPL36, RPL36AL, RPL8, RPN1, RPN2, RPP30, RPS14, RPS15, RPS15A, RPS18, RPS19, RPS21, RPS28, RPS3, RPS3A, RPS6KA3, RPS8, RPS9, RPUSD3, RRBP1, RRN3, RSF1, RSL1D1, RUFY1, RUVBL1, RUVBL2, S100A11, S100A4, SAAL1, SACM1L, SAE1, SAFB, SAMSN1, SART3, SCAF11, SCAMP1, SCML2, SCRIB, SCRN1, SCYL2, SDAD1, SDF4, SDHA, SEC14L2, SEC16A, SEC23IP, SEC24A, SEC24B, SEC24C, SEC63, SELPLG, SERPINB1, SERPINB6, SERPINE2, SETD1A, SETD3, SF1, SF3A2, SF3A3, SF3B1, SF3B2, SF3B3, SF3B4, SFPQ, SGTA, SH3BGRL3, SH3BP1, SH3GL1, SH3KBP1, SHMT2, SKI, SKP1, SLC16A1, SLC16A3, SLC25A10, SLC25A11, SLC25A3, SLC27A2, SLC30A9, SLC33A1, SLC35B2, SLC35F6, SLC39A11, SLC40A1, SLC44A1, SLK, SLU7, SMARCA4, SMARCA5, SMARCAD1, SMARCB1, SMARCC1, SMARCC2, SMARCE1, SMC1A, SMC2, SMC3, SMC4, SMC5, SMPDL3B, SMS, SMU1, SMYD5, SNAP23, SNAP29, SND1, SNRPA1, SNRPB2, SNRPE, SNRPF, SNU13, SNUPN, SNX1, SNX12, SNX17, SNX27, SNX6, SOD2, SON, SORD, SOS1, SPART, SPAST, SPATA20, SPCS1, SPCS2, SPEN, SPG21, SPN, SPNS1, SPTBN1, SPTBN2, SRFBP1, SRP14, SRP68, SRPK2, SRPRB, SRRM1, SRRT, SRSF1, SSB, SSBP1, SSR1, STAP1, STARD7, STAT3, STAT5A, STIM1, STING1, STIP1, STK10, STK4, STOML2, STON2, STT3B, STUB1, STX17, STXBP3, STXBP5, SUB1, SUCLA2, SUCLG1, SUCLG2, SUGP1, SUGP2, SUGT1, SUMO2, SUPT16H, SURF6, SUZ12, SYK, SYNCRIP, SYNE2, SYNGR2, SYNRG, SYTL4, TACC1, TAF15, TAGLN2, TALDO1, TAOK3, TARDBP, TARS1, TARS2, TATDN1, TBC1D13, TBC1D4, TBCA, TBCB, TBCC, TBCE, TBL1XR1, TBL3, TCEA1, TCOF1, TCP1, TDP2, TERF2, TEX10, TEX264, TFB2M, TFIP11, TGFB1, THBS1, THEM4, THNSL1, THOC2, THOC5, THRAP3, THYN1, TIMM8B, TIMMDC1, TIMP1, TIMP3, TKT, TLN1, TM9SF2, TM9SF4, TMCO1, TMED10, TMED9, TMEM43, TMOD3, TMSB4X, TNFAIP8, TNPO1, TNPO3, TOMM70, TOP1, TP53RK, TPD52L2, TPI1, TPM4, TPP2, TPR, TPST2, TRA2B, TRABD, TRAFD1, TRAP1, TRAPPC3, TRAPPC8, TRIM25, TRIM65, TRIR, TRMT5, TRMT6, TRNT1, TRPV2, TRUB1, TSG101, TSLIG3B, TSR1, TTC1, TTF2, TTK, TUFM, TUT7, TWF2, TXLNA, TXLNG, TXN, TXNDC12, TXNDC17, TXNDC5, U2SURP, UBA1, UBA2, UBA6, UBE2C, UBE2K, UBE2L3, UBE2M, UBE2R2, UBL4A, UBL7, UBLCP1, UBXN2A, UBXN7, UCHL3, UFC1, UFL1, UGP2, UHRF1, UMPS, UNC13D, UNC45A, UPF3B, UQCRC2, URI1, USE1, USO1, USP14, USP39, USP4, USP47, USP7, UTP18, UTP25, VAC14, VAMP7, VAMP8, VAPA, VAPB, VASP, VCL, VCP, VDAC1, VIM, VPS29, VPS4B, VTI1B, WAS, WASF2, WASHC4, WASHC5, WBP11, WDFY1, WDR1, WDR11, WDR18, WDR33, WDR36, WDR44, WDR48, WDR70, WDR77, WDR82, WIPF1, WRAP53, WRNIP1, XAB2, XK, XPNPEP1, XPO1, XPO5, XPO7, XRCC4, XRCC5, XRCC6, XRN2, YARS1, YBX1, YKT6, YLPM1, YTHDF2, YTHDF3, YWHAB, YWHAE, YWHAG, YWHAQ, YWHAZ, ZC3H11A, ZC3H14, ZC3H15, ZC3H18, ZC3H4, ZC3H8, ZC3HAV1, ZFP36L2, ZMAT2, ZMPSTE24, ZMYM3, ZNF207, ZNF346, ZNF638, ZRANB2, ZYX

Column: NIHMS843601-supplement-Table_S3.xlsx-Cluster_2-Gene_names
Caption: As expected, most differentially expressed proteins decreased during erythroid differentiation (see Figure S4 and **Table S3**)
Genes (801): AARS1, AARS2, AASDHPPT, AATF, ABCE1, ABCF3, ABHD11, ABT1, ACAA1, ACAT1, ACIN1, ACSL3, ACSL5, ACSS2, ACTL6A, ADAR, ADH5, ADK, AFG3L2, AGK, AGPAT5, AIF1, AIP, AK2, ALAS2, ALDH18A1, ALG1, ANAPC1, ANLN, ANP32B, ANXA4, AP1M1, AP3B1, AP3D1, AP3S1, APLP2, APMAP, APOD, APRT, ARAF, ARFGAP2, ARHGAP15, ARHGAP18, ARID1A, ARL6IP5, ARMC1, ASCC3, ATF7IP, ATIC, ATOX1, ATP6V1C1, ATXN10, ATXN2, ATXN2L, AVEN, BABAM1, BAG2, BAG3, BAZ1B, BCAP29, BCCIP, BNIP1, BOP1, BORCS5, BRCC3, BRI3BP, BRIX1, BUD31, BYSL, C12orf43, C8orf33, C9orf78, CAD, CAPZB, CASP6, CBS, CCAR1, CCDC51, CCDC93, CCNB1, CCNT1, CCT2, CD82, CDCA5, CDK12, CDK7, CDKN2AIP, CDS2, CEBPZ, CELF1, CENPC, CEP170, CFAP20, CFDP1, CGGBP1, CHAF1B, CHAMP1, CHD1L, CHD4, CHEK1, CHID1, CHLSN, CHMP5, CIAPIN1, CKAP5, CLCN7, CLDND1, CLINT1, CLP1, CLPTM1L, CLPX, CLTB, CLU, CLUH, CMSS1, CNOT10, CNOT12, CNOT9, CNP, CNPY2, CNRIP1, COA6, COASY, COIL, COLGALT1, COMMD1, COMMD9, COPS3, CORO1B, CORO1C, COX6B1, COX6C, CRNKL1, CRYZ, CS, CSK, CSNK1A1, CST3, CST7, CSTF3, CTBP2, CTNNA1, CTPS1, CTSD, CUL4B, CUL5, CWC22, DAP3, DAZAP1, DCPS, DCUN1D1, DCUN1D5, DDRGK1, DDX18, DDX21, DDX24, DDX27, DDX42, DDX47, DDX5, DDX50, DDX54, DDX55, DDX56, DECR1, DHPS, DHRS1, DHX37, DLAT, DLD, DLST, DNAJA3, DNAJB6, DNAJC19, DNAJC3, DNMT1, DRG2, DTWD1, DUS3L, DYNC1H1, DYNC1LI2, EARS2, EBNA1BP2, ECHDC1, ECHS1, EED, EEF2K, EHD4, EHMT2, EIF2AK2, EIF3A, EIF4A1, EIF4G2, ELOA, EMC4, EMG1, ENG, ERBIN, ESAM, ESF1, ETF1, ETFA, ETFB, ETFDH, EXOSC3, EXOSC7, FADS1, FAF1, FAM120A, FAM3C, FARSA, FARSB, FBXO22, FHL2, FHL3, FKBP4, FKBP5, FLYWCH2, FTO, FTSJ1, FTSJ3, GADD45GIP1, GALNT2, GANAB, GAPDHS, GATAD2A, GATD3, GCN1, GEMIN2, GEMIN4, GEMIN5, GGA1, GGH, GMPS, GNG5, GNL1, GNL2, GNL3, GNL3L, GNPAT, GNS, GOLGB1, GOLIM4, GOLPH3, GOLT1B, GOT2, GPHN, GPI, GPN1, GRPEL1, GRSF1, GSTK1, GTF2F2, GTF2H1, GTF2I, GTF3C1, GTPBP10, GTPBP4, HADHA, HADHB, HARS1, HBS1L, HDDC2, HDGFL2, HDHD3, HDLBP, HEATR1, HEBP1, HERC4, HEXA, HEXB, HLTF, HNRNPD, HPF1, HS2ST1, HSD17B12, HSD17B8, HSDL2, HSP90B1, HSPA1A, HSPA4L, HSPA9, HTATSF1, IDH3A, IFI35, IGF2BP1, IGF2BP3, IGF2R, IK, IKZF1, IL18, ILK, IMMT, IMP4, IMPDH2, INF2, INTS12, INTS14, INTS7, IPO11, IPO4, IQGAP1, ISYNA1, ITGA4, IVD, IWS1, KAT8, KIAA1143, KIF15, KLF16, KPNA1, KRR1, KTN1, LAP3, LARP1, LARS1, LARS2, LASP1, LGALS8, LIG1, LMNB1, LNPEP, LRBA, LRPPRC, LRRC47, LTV1, LYAR, LYPLA2, MAD2L1, MAGT1, MAK16, MALSU1, MAN2A1, MANF, MAP2K7, MAPRE2, MBD2, MBD3, MBNL1, MCAT, MCCC2, MCM4, MCTS1, MDN1, ME2, MED4, METTL1, METTL13, METTL14, METTL3, MFN1, MGMT, MIA3, MICALL2, MIDEAS, MLEC, MLH1, MMS19, MORF4L2, MPHOSPH10, MRPL1, MRPL11, MRPL12, MRPL17, MRPL19, MRPL2, MRPL20, MRPL22, MRPL24, MRPL3, MRPL37, MRPL38, MRPL39, MRPL41, MRPL45, MRPL48, MRPL50, MRPL53, MRPS10, MRPS15, MRPS18A, MRPS23, MRPS24, MRPS25, MRPS31, MRPS33, MRPS34, MRPS5, MRPS6, MRPS9, MRRF, MRTO4, MSH6, MTHFD1, MTHFD1L, MTHFR, MTPAP, MTR, MTRES1, MTSS1, MYBBP1A, NACC1, NADK2, NAE1, NAPEPLD, NAT10, NCOR1, NCSTN, NDUFA10, NDUFA3, NDUFA7, NDUFAB1, NDUFAF2, NDUFB11, NDUFB5, NDUFB6, NDUFS1, NDUFS5, NDUFV1, NELFB, NF2, NFATC2, NFKB1, NFS1, NFU1, NGDN, NHLRC2, NKRF, NMI, NOC4L, NOL6, NOL8, NOLC1, NOM1, NOP14, NOP16, NOP2, NOP53, NOP56, NOP58, NOSIP, NPC2, NRDC, NSDHL, NSMCE3, NSUN2, NT5DC1, NUDT16L1, NUF2, NUP155, NUP205, NUP210, NUP37, NUP50, OCIAD1, OCIAD2, ORC4, ORC5, OSBP, OXA1L, P4HA1, PAIP1, PAK1IP1, PAK2, PARK7, PARN, PCBP1, PCID2, PCLAF, PCNA, PDCD11, PDCD5, PDCL3, PDHB, PDZD8, PES1, PEX11B, PFDN6, PGAM5, PGD, PHF3, PHF6, PIGK, PIGQ, PIGU, PIK3C3, PKN1, PLBD2, PLIN2, PLIN3, PLK1, PLOD1, PLRG1, PM20D2, PML, PMPCA, PMPCB, PNN, PNO1, PNPO, PNPT1, POGZ, POLD1, POLR1B, POLR1F, POLR2A, POLR2D, POLR3D, POR, PPA1, PPA2, PPAN, PPAT, PPID, PPIG, PPM1F, PPP1R12A, PPP1R7, PPP1R8, PPP4R3A, PPP4R3B, PPP5C, PPT1, PPWD1, PRDX3, PRIM2, PRKAG1, PRKAR2B, PRKRA, PRMT1, PRMT3, PRPF6, PRRC2A, PSAP, PSIP1, PSMA4, PSMB5, PSMB6, PSMC2, PSMC4, PSMD13, PSMD6, PSME2, PSME3, PSMG2, PTCD3, PTGES2, PTGES3, PTPN11, PTRH2, PUF60, PUM1, PUM3, PWP1, PYGB, PYM1, QKI, QRICH1, QTRT2, RAB27B, RAB35, RABEP1, RABGAP1, RACK1, RALB, RALY, RBBP6, RBM12B, RBM17, RBM28, RBM3, RBM34, RCL1, RFC1, RFC2, RFC3, RFC4, RIF1, RIOX1, RNF114, RNF214, RNF40, RNH1, ROCK2, RPA1, RPA2, RPF2, RPL10A, RPL13, RPL15, RPL17, RPL18, RPL18A, RPL19, RPL21, RPL22L1, RPL27, RPL27A, RPL28, RPL3, RPL30, RPL31, RPL34, RPL35A, RPL4, RPL5, RPL6, RPL7, RPL7A, RPL7L1, RPS11, RPS12, RPS13, RPS2, RPS25, RPS4X, RPS5, RPS6, RPS7, RPUSD2, RREB1, RRP1, RRP12, RRP1B, RRP7A, RRP9, RRS1, RSRC2, RSU1, RTCB, RTF1, RTF2, RTRAF, SAC3D1, SAFB2, SAMHD1, SAP18, SART1, SBDS, SCO1, SDF2L1, SDHB, SEC31A, SEC61B, SENP3, SERBP1, SERF2, SERPINH1, SF3A1, SF3B5, SFSWAP, SH3GLB1, SIN3A, SKIC3, SKIC8, SLAIN2, SLC12A6, SLC25A1, SLC66A2, SLFN11, SLIRP, SLTM, SLX9, SMARCA2, SMARCD2, SMPD4, SNRNP200, SNRNP70, SNRPA, SNRPC, SNRPD2, SNRPD3, SNX3, SNX5, SPAG7, SPCS3, SPOUT1, SPRYD4, SPTLC2, SRBD1, SREK1, SRI, SRP54, SRPRA, SRR, SRRM2, SRSF2, SRSF3, SRSF4, SRSF5, SRSF6, SRSF7, SRSF9, STAU1, STAU2, STRAP, STT3A, SUMF2, SUMO1, SUPV3L1, SWAP70, SYAP1, SYNGR1, TBL2, TCERG1, TECR, TELO2, TFAM, THOC3, THOC6, THOP1, THUMPD3, TIA1, TIMCC, TIMELESS, TIMM10, TIMM21, TIMM44, TIMM9, TIPRL, TKFC, TMA7, TMED2, TMEM109, TMEM11, TMEM209, TMEM214, TMEM33, TMEM63A, TOMM34, TOP2B, TPMT, TPT1, TPX2, TRAPPC6B, TRIM10, TRIM24, TRIM28, TRIM56, TRMT10C, TSN, TSPO, TST, TTC27, TTC4, TXNDC9, TXNRD2, UAP1, UBA5, UBAP2, UBAP2L, UBE2I, UBE2J1, UBR7, UCK2, UPF1, UQCRC1, UQCRQ, URB1, URB2, USP10, USP24, USP48, USP5, UTP11, UTP14A, UTP15, UTP20, UTP4, UTP6, VARS1, VAT1, VBP1, VIPAS39, VPS16, VPS26B, VPS28, VPS37B, VPS45, VWA5A, WAPL, WDR12, WDR3, WDR43, WDR6, WDR74, WDR75, WDR89, WIZ, YME1L1, YTHDC1, YTHDF1, YY1, ZC3H13, ZCCHC3, ZFR, ZNF512, ZNF598, ZNF622, ZNRD2, ZPR1

Column: NIHMS843601-supplement-Table_S3.xlsx-Cluster_3-Gene_names
Caption: As expected, most differentially expressed proteins decreased during erythroid differentiation (see Figure S4 and **Table S3**)
Genes (39): ADD2, AHSP, AK1, BLVRB, CA1, CCDC71L, DMTN, EPB42, GPCPD1, H1-0, HAGH, HBA1, HBB, HBD, HBM, HEMGN, HMBS, ISG20, ITIH4, KLF13, LGALS3, LHPP, NCEH1, NUSAP1, OPTN, OSBP2, PHOSPHO1, PRDX2, QSER1, SELENBP1, SLC25A21, SLC25A37, SLC2A1, SLC4A1, SNCA, SPTB, SQOR, UBAC1, VTN

Column: NIHMS843601-supplement-Table_S3.xlsx-cluster_4-Gene_names
Caption: As expected, most differentially expressed proteins decreased during erythroid differentiation (see Figure S4 and **Table S3**)
Genes (28): ACSS1, AGFG2, ANPEP, BLVRA, C1orf198, CTTN, FN3K, FNBP1, GLRX, HDDC3, HSPB1, IRF6, ITGB1, JUP, LEPR, MAP2K2, NMNAT3, NUDT3, OARD1, PDK3, PRCP, PTGR1, REXO2, SRA1, SRGN, THG1L, TMEM106B, WIPI1

Column: NIHMS843601-supplement-Table_S2.xlsx-contaninating_proteins-Gene_names
Caption: 7,361 proteins expressed in primary erythroid cells with a false discovery rate below 1% (**Table S2**)
Genes (37): ALB, APCS, C1QB, C1QC, C3, C4A, C4B, CFB, CFH, FLG2, HRNR, ITIH1, JCHAIN, KRT1, KRT10, KRT13, KRT14, KRT16, KRT17, KRT18, KRT19, KRT2, KRT31, KRT33A, KRT34, KRT35, KRT4, KRT5, KRT6A, KRT6C, KRT72, KRT75, KRT77, KRT8, KRT9, SAA4, TF

Column: NIHMS843601-supplement-Table_S6.xlsx-Overall_data-gene
Caption: overall distribution of the cell compartment in which they should be located (Figure 7E; **Table S6**)
Genes (1262): AAAS, AARS1, ABCB10, ABCC4, ABCE1, ABCF1, ABHD14B, ACAA2, ACADVL, ACAT1, ACIN1, ACLY, ACO1, ACO2, ACP1, ACSL3, ACSL6, ACTA1, ACTA2, ACTB, ACTC1, ACTG1, ACTG2, ACTN4, ACTR1A, ACTR2, ACTR3, ACYP1, ADAR, ADD1, ADD2, ADH5, ADISSP, ADK, AFP, AGO1, AGO2, AGO3, AHCY, AHSA1, AHSP, AK1, ALAD, ALAS2, ALDH16A1, ALDH9A1, ALDOA, ALDOC, ALYREF, AMBP, ANAPC7, ANK1, ANP32A, ANP32B, ANP32E, ANXA5, ANXA7, AP2A1, AP2A2, AP2B1, AP2M1, AP2S1, APC2, APEH, APEX1, API5, APRT, ARCN1, ARF1, ARF3, ARF4, ARF6, ARG1, ARG2, ARGLU1, ARHGAP17, ARHGDIA, ARL2, ARPC2, ARPC4, ASF1A, ASH2L, ATG3, ATIC, ATP1A1, ATP1B3, ATP2A2, ATP2B4, ATP5F1A, ATP5F1B, ATP5F1C, ATP5IF1, ATP5ME, ATP5PB, ATP5PD, ATP5PO, ATP6V0A1, ATP6V1A, ATP6V1B2, ATP6V1D, ATP6V1E1, BANF1, BAX, BCAS2, BCL2L1, BCL2L2, BCLAF1, BLVRA, BLVRB, BOLA2, BOLA2B, BPGM, BRCC3, BRD3, BRD4, BSDC1, BSG, BUB3, C19orf53, C2orf81, C9orf78, CA1, CA2, CACNA1E, CAD, CALCOCO1, CALM1, CALM2, CALM3, CALR, CAND1, CANX, CAP1, CAPN1, CAPNS1, CAPZA1, CAPZA2, CAPZB, CARHSP1, CARS1, CAST, CAT, CBR1, CBR3, CBX3, CBX5, CCAR1, CCAR2, CCDC124, CCDC175, CCDC6, CCDC77, CCT2, CCT3, CCT4, CCT5, CCT6A, CCT7, CCT8, CD2AP, CD36, CD44, CD47, CD59, CDC37, CDC42, CDK1, CDK11A, CDK11B, CDK12, CDKN1B, CDKN2C, CENPU, CFL1, CGGBP1, CHCHD3, CHD2, CHID1, CHMP1B, CHMP2A, CHMP3, CHORDC1, CLCN7, CLIC1, CLIC4, CLTA, CLTB, CLTC, CMAS, CMPK1, CMPK2, CNDP2, CNP, COL1A1, COPB2, COPG1, COPG2, COPS2, COPS4, COPS5, COPS8, CORO1C, CORO7, COX4I1, COX5A, CPOX, CPT1A, CPVL, CRKL, CRLF3, CRYM, CS, CSDE1, CSNK1A1, CSNK1A1L, CSNK2A1, CSNK2A2, CSNK2A3, CSNK2B, CSTB, CTNNBL1, CTPS1, CTSB, CUL4A, CUL4B, CYB5A, CYB5R1, CYB5R3, CYRIB, DARS1, DBNL, DCAF8, DCTN2, DCUN1D1, DDB1, DDI2, DDOST, DDT, DDX1, DDX17, DDX21, DDX23, DDX27, DDX39A, DDX39B, DDX3X, DDX3Y, DDX46, DDX5, DDX6, DEK, DHX15, DHX9, DIAPH1, DIS3L2, DKC1, DLD, DMTN, DNAJA1, DNAJA4, DNAJB4, DNAJC2, DNAJC8, DNAJC9, DNM2, DNPH1, DPM3, DPP3, DPY30, DRG1, DTYMK, DUT, DYNLL1, EDF1, EEF1A1, EEF1B2, EEF1D, EEF1E1, EEF1G, EEF2, EFHD2, EFTUD2, EHD1, EHD2, EHD3, EIF1, EIF1AX, EIF1AY, EIF1B, EIF2S1, EIF2S2, EIF2S3, EIF2S3B, EIF3A, EIF3B, EIF3C, EIF3CL, EIF3D, EIF3F, EIF3G, EIF3I, EIF3J, EIF3L, EIF3M, EIF4A1, EIF4A2, EIF4A3, EIF4E, EIF4G1, EIF4H, EIF5, EIF5A, EIF5AL1, EIF6, ELAVL1, ELOC, EMD, ENO1, EPB41, EPB42, EPRS1, ERH, ERP29, ESD, ETF1, ETFA, ETFB, EWSR1, EXOC6, EXOSC4, EZR, FABP5, FAH, FAM114A2, FARSA, FARSB, FASN, FAU, FBL, FBXO30, FDPS, FDXR, FECH, FEN1, FH, FIS1, FKBP1A, FKBP2, FKBP3, FKBP4, FKBP5, FLOT1, FLOT2, FN3K, FSCN1, FTH1, FTL, FUBP1, FUBP3, FUS, G6PD, GABARAPL2, GANAB, GAPDH, GAPVD1, GART, GBF1, GCLC, GCLM, GCN1, GDE1, GDI2, GET3, GFUS, GGCT, GLOD4, GLRX, GLRX3, GLRX5, GLYR1, GMPR, GMPS, GNA13, GNAI1, GNAI2, GNAI3, GNAO1, GNB1, GNB2, GNB4, GOT1, GPI, GPS1, GPT, GPX4, GRB2, GRHPR, GRIN1, GRIPAP1, GSPT1, GSTO1, GSTP1, GTF2B, GTF2F2, GTPBP1, GTPBP2, H1-0, H1-1, H1-10, H1-2, H1-3, H1-4, H1-5, H2AC11, H2AC12, H2AC14, H2AC18, H2AC20, H2AC21, H2AC25, H2AC4, H2AC6, H2AC7, H2AJ, H2AX, H2AZ1, H2AZ2, H2BC11, H2BC13, H2BC14, H2BC15, H2BC17, H2BC18, H2BC21, H2BC26, H2BC3, H2BC5, H2BC9, H3-3A, H3-3B, H3-4, H3C1, H3C15, H4C1, HACD3, HADH, HADHB, HAGH, HARS1, HBA1, HBB, HBD, HBG1, HBG2, HBM, HBQ1, HBZ, HCFC1, HDAC1, HDAC2, HDGF, HDHD2, HEBP1, HECTD1, HEMGN, HEXIM1, HGS, HINT1, HINT2, HK1, HMBS, HMGA1, HMGB1, HMGB2, HMGB3, HMGN1, HMGN2, HMGN5, HMOX1, HNRNPA0, HNRNPA1, HNRNPA2B1, HNRNPA3, HNRNPAB, HNRNPC, HNRNPD, HNRNPF, HNRNPH1, HNRNPH2, HNRNPH3, HNRNPK, HNRNPL, HNRNPM, HNRNPR, HNRNPU, HNRNPUL1, HNRNPUL2, HP1BP3, HPRT1, HSP90AA1, HSP90AB1, HSP90B1, HSPA4, HSPA5, HSPA8, HSPA9, HSPB1, HSPD1, HSPE1, HSPH1, HYOU1, IARS1, IBA57, IDE, IDH1, IDH2, IL18, ILF3, ILKAP, IMMT, INIP, INTS1, IPO11, IPO5, IPO7, IQGAP2, ISG20, ISOC1, ITGB1, ITIH4, ITPRIP, KARS1, KDM1A, KHDRBS1, KHSRP, KIF4A, KIF4B, KPNB1, LAMP2, LAMTOR1, LAMTOR3, LAMTOR5, LAP3, LARP7, LARS1, LASP1, LBR, LCP1, LDHA, LDHB, LEMD2, LEO1, LETM1, LGALS3, LGALS8, LIG1, LMNA, LMNB1, LMNB2, LONP1, LRBA, LRRC47, LRRC59, LSM2, LSM7, LSM8, LTA4H, LUC7L2, LXN, MACROH2A1, MAGOH, MAGOHB, MAGT1, MAP2K2, MAP2K3, MAP2K6, MAPK1, MAPRE1, MAT2A, MATR3, MBLAC1, MCM2, MCM3, MCM4, MCM5, MCM6, MCM7, MDH1, MDH2, METAP2, MKI67, MOB1A, MOB1B, MPDU1, MPG, MPP1, MPST, MRE11, MRTO4, MSH6, MSN, MTA2, MTHFD1, MTPN, MTREX, MVD, MYDGF, MYG1, MYH10, MYH9, MYL12A, MYL12B, MYL4, NAA15, NAA50, NACA, NAE1, NAMPT, NANS, NAP1L1, NAP1L4, NAPA, NAPG, NAPRT, NARS1, NASP, NATD1, NCAPD2, NCAPG, NCAPH, NCEH1, NCLN, NDUFA13, NDUFS2, NDUFV1, NEDD8, NELFB, NFE2, NFYC, NGLY1, NHP2, NIPSNAP3A, NME1, NME2, NMT1, NOLC1, NONO, NOP56, NOP58, NOP9, NOSIP, NPEPPS, NPLOC4, NPM1, NRDC, NSF, NSFL1C, NSUN2, NUCB2, NUCKS1, NUCLEOLIN, NUDC, NUDT1, NUDT21, NUDT4, NUMA1, NUP107, NUP133, NUP153, NUP155, NUP205, NUP210, NUP43, NUP54, NUP62, NUP93, NUTF2, OAT, OGDH, OGT, ORM1, ORM2, OSBP2, OTUB1, OXSR1, P4HB, PA2G4, PABPC1, PABPC4, PABPN1, PACSIN2, PAFAH1B3, PAICS, PARK7, PARP1, PCBP1, PCBP2, PCK2, PCMT1, PCNP, PDAP1, PDCD5, PDCD6, PDCD6IP, PDHB, PDIA3, PDIA6, PDS5B, PEBP1, PEDS1, PFAS, PFDN2, PFDN4, PFDN6, PFKL, PFN1, PGAM1, PGAM2, PGD, PGK1, PGLS, PGRMC2, PHB1, PHB2, PHF5A, PHF6, PHGDH, PI4K2A, PICALM, PIN1, PIN4, PIP4K2A, PIP4K2B, PIR, PITHD1, PITPNA, PKLR, PKM, PLCB3, PNN, PNP, PNPO, POLDIP2, POLDIP3, POP1, PPA1, PPA2, PPIA, PPIB, PPIH, PPIP5K1, PPIP5K2, PPME1, PPOX, PPP1CA, PPP1CB, PPP1CC, PPP1R7, PPP1R8, PPP2CA, PPP2CB, PPP2R1A, PPP2R2A, PPP2R2D, PRAMEF12, PRDX1, PRDX2, PRDX3, PRDX5, PRDX6, PRKAR1A, PRKCSH, PRKDC, PRL, PRMT5, PRP4K, PRPF19, PRPF3, PRPF31, PRPF6, PRPF8, PRPS1, PRPS1L1, PRPS2, PRPSAP1, PRPSAP2, PSAT1, PSIP1, PSMA1, PSMA2, PSMA3, PSMA4, PSMA5, PSMA6, PSMA7, PSMB1, PSMB3, PSMB4, PSMB5, PSMB6, PSMC1, PSMC2, PSMC3, PSMC4, PSMC5, PSMC6, PSMD1, PSMD11, PSMD12, PSMD13, PSMD14, PSMD2, PSMD3, PSMD4, PSMD5, PSMD6, PSMD7, PSMD8, PSMD9, PSME1, PSME2, PSMF1, PSPC1, PTBP1, PTBP3, PTGES3, PTMA, PTMS, PTPN7, PTRH2, PTRHD1, PUF60, PUS1, PYCR3, PYGB, RAB10, RAB11A, RAB11B, RAB1A, RAB1B, RAB21, RAB25, RAB2A, RAB2B, RAB35, RAB3IL1, RAB5A, RAB5B, RAB5C, RAB6A, RAB6B, RAB7A, RAB8A, RACK1, RAD21, RAD21L1, RAD23A, RAD23B, RAD50, RALY, RAN, RANBP1, RANBP2, RANBP3, RANGAP1, RAP1A, RAP1B, RAP2B, RARS1, RBBP4, RBBP7, RBM14, RBM15, RBM24, RBM25, RBM3, RBM38, RBM39, RBM8A, RBMX, RCC1, RCC2, RDH11, RECQL, REXO2, RFESD, RGPD1, RGPD2, RGPD3, RGPD4, RGPD5, RGPD8, RGS10, RHCE, RHD, RIC8A, RILP, RMDN3, RNF123, RNH1, RNPS1, RO60, RPA1, RPA2, RPA3, RPF2, RPIA, RPL10, RPL10A, RPL10L, RPL11, RPL12, RPL13, RPL13A, RPL14, RPL15, RPL17, RPL18, RPL19, RPL21, RPL22, RPL23, RPL23A, RPL24, RPL26, RPL26L1, RPL27, RPL27A, RPL29, RPL30, RPL31, RPL34, RPL35, RPL35A, RPL4, RPL5, RPL6, RPL7, RPL7A, RPL8, RPL9, RPLP0, RPLP1, RPLP2, RPN1, RPN2, RPS10, RPS11, RPS12, RPS13, RPS14, RPS15A, RPS16, RPS17, RPS18, RPS19, RPS2, RPS20, RPS21, RPS23, RPS25, RPS27A, RPS28, RPS3, RPS3A, RPS4X, RPS5, RPS6, RPS7, RPS8, RPS9, RPSA, RPSA2, RSL1D1, RTCB, RTN3, RTRAF, RUVBL1, RUVBL2, S100A4, S100A6, S100A9, SAE1, SAFB, SAFB2, SAMM50, SAP18, SAR1A, SAR1B, SARNP, SART3, SBNO2, SCAMP2, SCFD1, SCP2, SEC11A, SEC22B, SEC62, SELENBP1, SELENOH, SEPHS1, SERBP1, SERPINA1, SERPINB1, SERPINH1, SET, SETSIP, SF1, SF3A1, SF3A3, SF3B1, SF3B2, SF3B3, SF3B5, SF3B6, SFPQ, SFXN1, SH3BGRL, SH3BGRL3, SH3GLB2, SHMT2, SIGMAR1, SKP1, SLC16A1, SLC1A5, SLC25A3, SLC25A5, SLC25A6, SLC29A1, SLC2A1, SLC2A4, SLC3A2, SLC4A1, SLC7A5, SLTM, SMAP2, SMARCA5, SMARCC2, SMC1A, SMC2, SMC3, SMC4, SMCHD1, SMU1, SNAP23, SNCA, SND1, SNRNP200, SNRNP40, SNRNP70, SNRPA, SNRPA1, SNRPB, SNRPC, SNRPD1, SNRPD2, SNRPD3, SNRPG, SNRPN, SNU13, SNX2, SNX3, SNX5, SNX6, SOD1, SON, SP3, SPTA1, SPTB, SPTBN4, SRI, SRM, SRP14, SRP68, SRRM1, SRRT, SRSF1, SRSF10, SRSF11, SRSF2, SRSF3, SRSF4, SRSF6, SRSF7, SRSF8, SSB, SSR1, SSR4, SSRP1, ST13, STAG2, STEAP3, STIP1, STK24, STMN1, STOM, STOML2, STRN3, STT3A, STX4, STXBP2, SUB1, SUGT1, SUMO1, SUMO2, SUMO3, SUMO4, SUPT16H, SYNCRIP, TAF15, TALDO1, TARDBP, TARS1, TBC1D15, TBC1D22A, TBC1D22B, TBCA, TCEA1, TCERG1, TCP1, TCP11L2, TERF2IP, TFRC, TGM2, THOC3, THOC6, THRAP3, THYN1, TIMM44, TKT, TLN1, TMA7, TMCC2, TMED10, TMED2, TMEM109, TMOD1, TMPO, TMPPE, TMX1, TNIP3, TNPO3, TNRC6C, TNS1, TOP1, TOP2A, TPI1, TPM1, TPM3, TPP2, TPR, TPT1, TRA2A, TRA2B, TRIM10, TRIM23, TRIM28, TRIM58, TRIP12, TRIR, TRNT1, TSC22D4, TSN, TSR1, TTLL12, TTR, TUBA1A, TUBA1B, TUBA1C, TUBA3C, TUBB, TUBB2A, TUBB2B, TUBB4A, TUBB4B, TUFM, TXN, TXNDC17, TXNL1, TXNRD1, U2AF1, U2AF2, UBA1, UBA52, UBAC1, UBB, UBC, UBE2D1, UBE2D2, UBE2D3, UBE2D4, UBE2H, UBE2L3, UBE2N, UBE2NL, UBE2O, UBE2V1, UBE2V2, UBE4A, UBLCP1, UBR4, UBTF, UBXN1, UFC1, UFD1, UFL1, UGGT1, UGP2, UMPS, UQCRB, UQCRC1, UQCRC2, UQCRQ, UROD, UROS, USO1, USP10, USP14, USP15, USP36, USP39, USP47, USP5, USP7, USP9X, USP9Y, VAPA, VAPB, VARS1, VCP, VDAC1, VDAC2, VDAC3, VPS29, VPS45, VRK1, VRK2, WARS1, WBP11, WBP2, WDR26, WDR5, WDR82, XPNPEP1, XPO1, XPO4, XPO7, XRCC5, XRCC6, YARS1, YKT6, YOD1, YPEL5, YWHAB, YWHAE, YWHAG, YWHAH, YWHAQ, YWHAZ, ZC3H18, ZMAT2, ZNF207
